Paper: PMC6731210 (part 1 of 8)
Source: Rummagene, which extracts columns of genes from supplementary tables. Genes are given as human symbols even where the study used another organism, and not in the table's order.

Column: mmc1.xlsx-crADSL_WT_PP_cutoffs-gene
Caption: crADSL vs WT gene lists. DEGs used in GO analyses (PP and MM comparisons) sorted by log(2) fold change, lists for 200 DEGs used in ClueGO analysis, and total gene lists for each comparison
Genes (1300): HNRNPUL1, PLAT, SLC30A1, BCKDHB, AMOTL2, TRIM29, NFAT5, FUZ, PIM3, CITED4, FOXP1, P2RX4, FBLN1, NELL2, SACK1G, NR4A2, FIG4, DGLUCY, ARAP3, ZNF488, ZSCAN31, MIA2, TXNRD1, GSTP1, FLRT2, COL4A4, PSCA, PLXNB1, PRR7, ALG12, LSS, PTGES, CARMIL2, MYLK3, ASNS, TERT, NRP1, AUTS2, ZXDB, RHOT2, PTGR1, MEOX1, TUB, CERS1, CEBPG, SPINK6, TFPT, ZBTB45, DCAF10, CBR3, ACBD5, SLC2A13, EPB41L4A, PTGS1, FOSL1, MYL12B, SLC25A53, MPP7, LXN, SERPINB6, EPGN, F2R, LMO1, CGGBP1, ZFP69B, ID2, NRIP1, ZEB2, RAI14, PLEKHB2, TFEB, KATNAL2, CD46, CAVIN3, NEO1, LOX, PFKFB2, CDC42EP3, ZNF611, PKNOX1, RPS16, KIAA0930, SRPX2, PARP14, MYC, DPP7, GLIPR2, NHSL1, INAFM1, LATS2, FBXO42, OAS1, PTPN6, SDSL, BCAR3, SEMA3B, SLC25A16, CDC42BPG, CD70, C18orf54, CFH, SYMPK, NFKBIA, MAPK11, IRS2, ZDHHC18, MRAS, TMEM37, GPR161, ZNF385A, MYPOP, CSRNP2, SYT7, MPP1, ALS2CL, ZFAND2B, RHOBTB3, MCRIP1, DFFB, CCDC80, PYM1, FARP1, SH3RF1, FHL3, HOXB9, PXDC1, PTGS2, PARP10, COBLL1, FURIN, ABCE1, FN1, TAGLN, DDHD2, STAT5A, ATF3, SEPTIN6, SELENOW, ISG15, PNRC2, ZNF146, FJX1, C1orf53, NIPA1, GATD1, TGFB1I1, STARD8, PRMT6, PLAGL1, TRMT1L, CNKSR3, CLASRP, AVPI1, AKT2, C19orf12, AMIGO2, ACSF2, ARHGDIB, ZNF26, EBAG9, TROAP, RCE1, E2F7, THSD4, NNMT, UBASH3B, QPCTL, NKD2, FLVCR1, TCP11L1, NR4A1, REEP6, EEF1A2, PDK4, MGLL, GAREM2, PRPH, HLA-E, TCFL5, STRN4, LAMA4, KLF4, SLC25A29, FZD10, ZFAND2A, GULP1, XK, AGA, RTN4RL2, BLVRA, CABYR, PPP1R3F, TLL1, EID2B, IREB2, DUSP23, IL1RAP, COL1A1, PHC1, CDKL5, PARP9, GALNT7, EHD1, ADGRD1, SH3KBP1, HSF2BP, DOCK2, GNPAT, MIMS1, TNFAIP3, ZNF234, NCEH1, PDE10A, CSPG4, NEXN, USP2, ANLN, TMEM158, TTC39A, OAF, FBL, SNX30, PAX6, PROSER2, MTUS1, ERCC1, KRT80, FGFR1, L3MBTL2, HEBP2, PAPSS2, EHHADH, IRX5, GCH1, RERG, CREB3L2, HNMT, FGF2, ZNF428, EGFL7, DIPK2A, RBM47, DYNC2H1, FBN1, SLC22A3, EPS8, OGFOD3, NAPG, LMF2, MAP3K8, DPYD, CES4A, SEMA3D, MEIS1, DPF1, EIF3L, ZNF211, KLHL17, SLC25A27, NOL9, CDC42EP2, MATN2, MSRA, A2M, PIP5KL1, NUDCD1, MICB, WNT3, IFIT1, FBXO2, TRPM4, DOCK6, THAP10, ZNF480, ARHGAP33, GREB1L, ARHGAP27, PLSCR1, BNIP2, GLI3, ATL1, GSK3B, CAVIN1, FAM20C, RAB11FIP1, CSRP2, CSGALNACT1, CACNA2D3, PRXL2B, PABPC1L, SRD5A3, PRNP, PCOLCE2, ANKRD29, TLN2, NOXA1, EEF2, ACAP3, CNPPD1, GDF15, CTU1, CDKN1A, ZNF250, CREM, WDTC1, SPINK4, MNS1, PTPRU, PLCB2, TTYH3, UBL3, S100A16, YES1, B4GALNT1, LANCL1, CCDC28B, DOK4, NPHP4, RDH10, ICAM1, SLC12A8, PKIG, ABL2, SPRED1, PLAAT3, SOX13, PPIL2, PPP5C, DZIP3, ZDHHC23, E2F5, SLC6A9, SESN2, ELAPOR1, ABHD4, NAT14, C1QTNF6, APH1B, UGP2, SUSD5, ZNF354B, GALNT2, HTR1D, KAZN, NHSL3, STAC2, ADAM12, FMN2, EXO5, KLHL29, DOC2A, RHOV, HIP1, ACTC1, MAOB, AFAP1, PELI2, HSPG2, STC2, NEK10, RELL2, MT1F, NUCKS1, STK11IP, TSNARE1, CD276, ALPI, TSPAN9, LASP1, PKDCC, DNM1, TUSC1, INSL4, SEPSECS, MR1, HS1BP3, CREB3L1, XPNPEP3, DGKD, PRKAG2, AKAP7, TAF1B, SERPINB1, TLR3, CHP1, TMEM182, ZBED4, FKBP7, COQ8B, PALMD, NABP1, TRIM2, TNFRSF21, COL3A1, MMP17, EGLN3, MAPK4, NPR3, NOG, HEY1, BCS1L, UGT8, VEGFC, ACSL1, PROSER3, SAMD9, ITPR1, SLC44A2, SLC25A45, TGM2, OAS3, ALDH3A1, PXN, SH2B1, TMEM255B, IQSEC2, DSEL, DERL3, PPP1R15B, SOWAHC, CDR2, RXYLT1, ADAMTS10, EXTL3, RNASEH2C, MZF1, TAB1, MFSD12, AKR1A1, PRPF31, TGM1, ZBTB20, BLTP3A, CLU, CASP9, SLC2A6, EDIL3, EHD2, SLC67A1, CLIP4, FBXO41, RINL, PKIB, HRH1, MED16, MT1G, TESC, TUBB6, HSPB8, PHYKPL, IQANK1, MORC4, OSR2, RRP7A, APBB1, DNAJC6, TMEM92, PRTFDC1, BTBD3, ZMYND8, PMM1, DPY19L3, ONECUT2, PDZD4, ZNF224, PDGFRB, KLF9, TMEM79, TRANK1, IGSF8, SCOC, OASL, ZNF333, USP14, TAF1A, KPTN, TSHZ1, TGFB2, SNN, TANC2, HPS5, ZNF180, ANGPTL4, TSPAN15, SIPA1L3, SPTSSA, B4GALNT4, CTIF, RPL37A, ATF4, SPACA9, LTBP4, TP53I11, CKS1B, BCL2L1, C1orf56, HMG20B, ZMIZ1, SLC16A13, ASF1B, IRAK2, GNB4, ATOH8, SVBP, RPL5, IER5, CCDC61, SH3YL1, FST, GOLM1, KYNU, ZNF175, SLC2A3, CD24, SLC1A1, USP48, MUC16, FGFBP3, SYNE1, CUEDC1, LGALS3, TFAP2A, ADPRHL1, TMOD1, CRMP1, EFHD1, CHKA, SIDT2, AKR1C2, PPM1H, SPRYD4, VSIR, BCAS4, IRF2BPL, VIPR2, PHGDH, RPS8, ETV4, ATP2B4, GRAMD2B, TTC3, ATP6V1E2, MYBL1, VAPA, PTHLH, ADI1, CRACR2B, ANKRD37, HLX, ZNF573, C17orf58, VEZF1, MKNK2, DHTKD1, NOTCH3, MSX2, POR, LMO4, CD55, DEDD2, ZCCHC24, FOXO6, CD83, KCNK15, SSTR1, AP1S3, SORBS2, TMEM201, DTX4, RAPGEF2, HELZ2, P3H2, ALG10B, ZNF691, PPM1L, DUSP5, DVL1, MT1X, OPTN, LRRCC1, BRIP1, PLXNB2, S100A10, SLC22A4, UCP2, ENPP1, KCTD1, ARHGAP17, CARHSP1, PSMD11, S100A3, NMU, PLEKHA5, PARD3, LYPD3, PCSK6, DCBLD1, NMI, LITAF, GRAMD1B, ZNF227, ANKZF1, NR2F1, YARS1, HACD1, PAFAH1B3, MEX3A, KDM5B, RAC3, PLEKHH1, INPP5K, DDIT4, RASL11A, BMP2, PAQR7, TWIST1, LRFN3, FAM241B, MARCHF2, KLHL13, HOXC13, NVL, DNM3, RAB28, MCAT, ARRB1, BCL7A, HMGA2, KHDRBS3, ITPKB, PASK, RGCC, SOCS3, SH3BP5, TUSC3, KIAA1958, FBXW9, IL11, PHLDA3, ZNF235, MAPT, RABL2B, OTULINL, RPL3, DKK3, PLK2, DYRK1B, MTCL1, ARHGEF1, IFI44, INPP5B, COBL, MYORG, FGFR3, CCDC71L, RFTN1, EML1, IGSF10, TUBGCP6, TLX3, GRHL1, GFPT2, NTN4, SWAP70, HAGHL, PLEKHG2, PLEKHO1, RAB11FIP3, SZT2, IER3, MBNL2, SMIM19, PRSS23, CYFIP2, PEA15, ABCA2, SLC24A1, FAT1, ADAT2, LAMC3, SLC12A6, PLEKHA7, GPATCH1, PLEK2, SPACA6, ISG20, IRS1, PLXNA3, ZMAT3, MCTP2, SNX7, TSC22D1, SMKR1, ZNF397, MYO15B, CDK16, KIAA0513, TAOK3, NFKB2, CXXC5, FBXO46, PLPPR3, GPR137, DKK1, PXK, MT1E, GSTO2, NUMBL, P2RY6, PHF13, FHIT, LDHD, IFI6, GRB10, GNAZ, ACTG2, ZNF296, SNED1, CASP1, DEGS1, PTK6, CEP41, ZNF273, OLR1, SYNGR3, SEC61A2, MAPK15, ITPRIP, FRMD6, H4C8, C21orf58, CXCL16, ZFP64, PCDH7, CGA, PLA2G3, GATA2, CLDN1, PLAC8, POPDC3, PIK3C2B, SCARA3, H1-0, VEPH1, ANK3, ARG2, IL32, COMT, ZNF532, AP5B1, FOXO4, CRISPLD2, SCAMP5, YME1L1, NEDD4, CEP131, TMPRSS3, CREB5, H2BC11, MT2A, PLCB4, EPB41, FGFBP1, HECW2, IL27RA, DTX3L, ILRUN, EPHX2, MINDY3, SCNN1A, TECPR1, PDE4A, IL7R, JUP, TLN1, SC5D, CENPX, TST, TIMP4, NCAPH2, GCHFR, KPNA1, CCNL2, SDC3, CA12, CNOT3, C4BPB, TPRA1, ASS1, ORAI1, ACOX3, GSDME, NDRG2, KYAT1, MAML2, ZNF45, PLEKHA6, RNF150, FCHO1, SLITRK4, RPS6, GATA3, PRXL2C, EEIG2, ARHGAP18, HOXA7, DCLRE1C, USH1C, JPH1, GDA, HES6, TXNRD2, IRF7, LRRC1, DDX60L, EMC10, PLEKHF1, PANX2, ESF1, PLAU, CCN5, MAMLD1, PRR5L, VASH2, SLC25A4, MASTL, LACTB, ECEL1, CD36, GRSF1, ZNF283, RAB27B, STAM, SLC7A2, STK25, ZNF292, TMC6, PTPRJ, EPAS1, BLM, IDNK, HOMER2, CASP4, SMAP2, TGFBI, SENP8, NHERF2, RIT1, PPP1R3C, SMAD6, RARRES1, RAB8B, PARP12, ID1, RAB26, GPNMB, EPHB2, CCDC197, LSR, EIF5A2, AXL, NEDD9, GAS1, WDR90, DMKN, CHST7, CDYL2, NFATC4, KCMF1, MAGEA1, GLUL, ARHGAP44, NIBAN1, DLX4, RAB30, FBXO30, PROS1, NFKBIB, TNFRSF1B, H2AC8, C3orf52, TMTC2, ITGA2, CREG1, EFCAB7, ARHGAP35, MED30, S100P, FGD6, TNFRSF12A, PITX1, CPLX1, SERINC2, MSX1, TENT5B, RCC1, FBLN7, ANPEP, CXorf38, EEPD1, STK32B, HAUS5, NEBL, ECE1, MYO1E, CCL2, BACH1, ATP2B1, PCSK1, CFAP263, FOLR1, KIF13A, NEK6, ROR2, PRSS16, GSN, CCDC134, ERCC6, PRXL2A, RCAN3, ZNF567, MYLIP, VWA5A, HOXD8, MAP2K3, MAN1A1, DNMT3B, LRRC20, TGIF1, ETV1, DMAC2, PER3, SLC29A3, FERMT1, CENPM, GRAMD1A, LPCAT1, WDFY1, SHROOM3, SETMAR, FBLN5, ELK3, INSR, NUDT8, NEK7, ARHGEF25, RNF208, EOGT, ELMO3, TMEM80, KIF5B, PHLPP2, CAMK2N2, PEG10, SLC1A5, PSMG1, RGS9, LRP10, SLC27A2, EPS8L1, ADSS1, ABCC4, TLE2, CHST11, IFI16, CPA4, S100A11, SULT1A2, ROBO1, COL15A1, EED, DNER, ODF2L, STAC, CIAO2A, RBPMS2, CA9, PXMP4, CIC, TRAPPC6B, PLA2G4A, CPVL, PLXNA2, BDH1, DENND2B, CCDC97, RNF182, SSBP2, CA11, TMEM117, SPHK1, SCIN, EPB41L2, RBPMS, STING1, MEGF8, UBE2L6, LIMS2, PLEKHG4, SLCO2A1, CNN3, RAD21, MNX1, RAB42, SIRT2, CCN1, FLOT1, CERK, TMEM52B, ITPK1, CLIC3, RSAD1, WNT7B, PDE4D, MOSPD1, ACADS, SCAF4, KRT7, SAT1, C5AR2, CACHD1, TYW2, TCF4, FAM43A, ETS2, PSMB9, SLC1A3, ATP9A, PHLDA2, PRPF40B, RGS2, PDGFA, PICALM, TNNC1, SEH1L, DAPK2, SLC16A3, CRLF1, ECM1, STK10, CMTM7, SMOX, MAPK8IP1, PXYLP1, DEPDC7, CDA, FAM161A, OLFM1, ZC3HAV1, P4HA3, MCTP1, KLHL35, MTERF1, ZFTA, IFI35, ATP10D, IKBIP, SPOCK1, GINS4, IGF2BP1, CATSPER1, SAMTOR, CAMSAP3, KLF13, AFMID, FOXQ1, PTCH1, NEMP2, AKR1B1, SAE1, IFT140, HOXD9, LAMA1, RPS27L, BMF, BAK1, RUNX1, DDB2, C3, IL15, TMEM87B, LRP3, SEZ6L2, SLC8B1, ST13, TPK1, IL4R, FIBCD1, LIMA1, FZD7, NT5DC2, ATP8B3, PDGFRL, FER, TENM3, CDPF1, TNFSF9, MRPL23, NBDY, CCND1, SLC39A6, FANCF, PTPN2, ADA, PITPNM3, PEX2, YBX2, SPMIP4, COL6A1, LAMB3, CEP89, CYB5B, FERMT2, JPH3, HEXIM2, CALM3, UEVLD, RECK, GPRC5A, FAM110C, PCYOX1L, SMAGP, DUSP2, RPS5, ELMO1, BMP6, FA2H, TNNT1, AQP3, ZDHHC8, SS18, PLOD1, ARRDC3, IGSF3, TUFT1, NMNAT1, FABP5, PPP1R15A, PANX1, NOTUM, PTPRF, FCMR, SNX25, NFIX, ABHD3, FTCDNL1, MDK, RNF111, KLHL15, IGFBP6, SOX4, ZNF181, GRB7, SPTBN2, AKNA, ALDH5A1, IFI27L2, SLC35E2B, LRRN2, CRABP2, OBSL1, RILP, GDPD5, ZFP36L1, ZNF503, IQGAP2, TP53I3, NMB, CHST13, NREP, PTK2B, CRYAB, PHYH, MLXIPL, PIEZO2, ENPP7, ABRAXAS1, WFS1, PLIN2, SKI, MCOLN2, POLI, CPT1C, HSPB3, COL25A1, TAF12, SRCIN1, CIBAR1, LMTK2, FAM8A1, ZNF114, TIMM50, ARL15, AP1M2, ITGB5, LENG8, CC2D1A, ZNF302, WWC3, ZNF420, SSBP3, ARHGAP26, ZNF383, ANKEF1, CHL1, MICAL2, ADAMTSL4, NCR3LG1, MAP1A, ZNF703, S100A2, BICDL1, TIMP3, UGDH, PSD3, CHAC1, MID2, TMEM52, KCTD12, NHERF1, SRI, F3, BACE2, TSC22D3, APBB2, FEZ2, ARHGAP12, CROCC, STK17A, NRBP2, MRTFA, CFAP68, H2AC6, SMC5, SPAG16, MYPN, ITGB4, H2BC5, IFT57, PPARG, EPHA2, CIP2A, DARS2, TMEM64, HTRA3, KRT15, LUZP2, VPS35L, ASAP3, TRIM69, PHC2, PTMS, NOP53, ZG16B, LYPD6B, ACOT11, IL15RA, ARHGAP21, SLFN5, IFT27, FOXL2, ALPP, ANXA3, RPS9, IGFN1, AIF1L, TMEM45A, SPATS2L, PAGE1, ATF6, HSPA1L, CYBRD1, SMIM10, EIF2AK2, KCNN4, PTK7, EMP1, SKIL, ARMCX2, OGFRL1, SCARA5, PGM2L1, HPSE, JUNB, HEG1, PSMB8, VIT, TSHZ2, CHPF, DNAH17, TMOD3, CTSH, P2RX6, IL18, PLSCR4, MBNL3, DLX2, POP4, SYNM, ATOSB

Column: mmc1.xlsx-crADSL_WT_MM-gene
Caption: crADSL vs WT gene lists. DEGs used in GO analyses (PP and MM comparisons) sorted by log(2) fold change, lists for 200 DEGs used in ClueGO analysis, and total gene lists for each comparison
Genes (1512): MCF2L, MRPL23, HTR1D, SPTSSA, TNFAIP2, THBS1, NUDT5, LXN, HACE1, REEP6, GRB10, FARP1, HIP1, DYRK1B, BICDL1, PABPC1, SOX4, PLSCR1, EGFL7, MPP1, SHOX2, TFPT, PLAAT3, DKK1, ATL1, AGA, CFH, L3MBTL2, ZNF852, RHOT2, BCS1L, RECK, AP1S3, KCTD1, SLC44A2, TMPRSS3, HRH1, SC5D, S100A3, ZNF160, TRMT13, ZNF827, ADGRD1, PHGDH, PLEKHA5, PHLDA3, ANKRD18B, ICAM1, IER3, SLITRK4, MYO15B, EMP1, CUEDC1, SYTL5, PCSK1, CDK7, POLE4, LRFN3, TSNARE1, TLE4, INAFM1, SLC6A9, TUT4, CARMIL2, APBB1, NFIX, SCMH1, PARD6G, STRADB, SESN2, CAPG, MOB3A, VIT, HOXC13, DLX4, TRAPPC6A, NLRX1, LMTK2, LANCL1, CAMK2N2, TST, MAP3K2, ZIC2, SCAF4, ATP5F1C, PRXL2A, GNB4, CCNL2, GNAZ, CAVIN1, AXL, ZNF567, GCH1, PLEKHO1, GPC5, FLRT2, ARHGEF1, ELMO3, ZNF573, BBC3, SIX5, E2F5, ROR2, ZMAT3, MTERF1, SUSD5, TNNC1, ALDOC, CHST13, CHP1, ZNF114, ZNF599, FMN2, CCDC9, TSEN15, RPL39L, CCND1, PLIN2, RAB30, TTC3, ITPK1, TMEM45A, ILRUN, PPM1H, AP1M2, MFSD12, HTRA3, LARP6, PLEKHA7, PLEKHG4, TXNRD1, PYGO1, SWAP70, TDRP, SMIM10, TUB, KPTN, HPS5, TLX3, PKD1, STAC, ZNF224, ANPEP, KTN1, MICAL2, KDSR, ADAT2, DCBLD1, MED30, NPNT, PXYLP1, TNFSF9, STAT5A, TRAPPC14, OPTN, FHL3, TGM2, ATAD3B, NOL9, GALNT7, MR1, NKD2, FRMD6, DGLUCY, CDC42EP3, MAPK15, SPA17, GOLGA8A, TPRA1, SLC25A53, DPYD, ZNFX1, JAG1, PDZD4, EIF5, CRISPLD2, B4GALNT4, KPNA1, SCG5, ACAP3, PDK3, GBP3, FST, KRCC1, SIRAL2, PAPSS2, ETS2, RCOR2, KATNAL2, CAPS2, PTPN2, MYL12A, ECM1, ODF2L, HACD1, PLAU, IFI35, PROS1, PANX2, PRNP, GLIPR2, WASHC3, LOXL1, SIPA1L3, TCP11L1, PDK4, IFI16, CYB5B, S100P, MINDY3, KCNK15, TEDC2, SRM, TDRD7, NELL2, GSDME, MATN2, GPNMB, CA12, PRSS23, CDKN2C, PID1, SDHAF1, IRS2, TMEM222, SLC22A3, ZMIZ2, PLEKHH1, KYNU, CHL1, FTCDNL1, TCFL5, ATP1B3, SNAPC5, FASN, SMAP2, FAM124A, ANKS6, CEP89, DGKH, PTPRE, TUSC1, RCN3, L3MBTL3, KLHL17, LTBP4, TLN1, PLEKHB2, CACNB2, RXYLT1, CYSRT1, UBASH3B, IMMP2L, GFPT2, LRRC20, THRB, ID1, LMBRD2, C12orf57, ATP6V0E1, EFHD2, NIPA1, NDE1, HOXD8, PKIG, ACOX3, RELL2, ANK3, MDM4, LAMA5, PTGS1, MIMS1, SH3BGR, USH1C, CGA, ONECUT2, NEK6, MYADM, GATB, VSIR, FAM76A, HMGA2, SP2, FAM117B, AKR1B1, KLHL15, ZDHHC23, DDX59, CYB561D1, KMT5C, CDK16, SPACA6, RHOF, PROSER2, KLHL35, RNF208, PEA15, SCOC, TBX3, CENPN, LRRCC1, HLA-E, YBX2, ARHGAP17, NR2F1, PCYOX1L, ITGB5, COL25A1, C1orf53, AHI1, GLIS2, HECW1, MAPK8IP1, CLIP1, COPZ2, SKI, NUDCD1, MST1R, TSC22D3, TRMT2A, CDYL2, ARAP3, WDFY1, SRPX2, FAM8A1, KHDRBS3, DNAJC6, TSHZ2, SEMA3D, IDI1, ABRAXAS1, SMAGP, PDE4D, IGSF3, ALS2CL, KIF18A, NOTCH1, CBS, PAX6, CPLX1, MORC4, GAS1, ANKRD29, SLC1A3, WDTC1, SLC29A3, TLE6, CDC14B, ETV1, MEOX1, PRPSAP1, PTPRF, ARID3A, MEIS1, ZNF165, H3C8, EEPD1, NBEAL2, ERCC1, MTUS1, H3C2, MYOF, CERS1, FANCF, SPINK6, IKBIP, METTL27, PKDCC, ZNF480, OSR2, NEDD4, SNX25, MYPOP, MBNL2, ALPI, SLC7A2, DNM3, ABCC4, TBC1D1, DEDD2, CAMKK1, MAPT, MYORG, TLL1, ZBED3, TAF4, DMAC2, PLD1, LMF2, MEF2C, RCE1, FA2H, TMBIM6, EFEMP1, NHERF2, P2RX4, FBXO30, RSAD1, NREP, ZNF503, DUSP1, MSRA, CMTM3, IRX5, DZIP3, FGFBP3, SLCO2A1, MCTP2, TOP2B, PINK1, HAUS5, CHRNA9, EPHB2, CDR2, ISOC1, PSMA4, LASP1, RAB42, FZR1, STC2, SOWAHC, EGLN3, PALMD, CC2D1A, DPP7, RARRES2, NUDT8, TLR3, ZNF761, RDH10, INPP5E, RNPEPL1, LSR, HAGHL, USP2, S100A11, AFMID, PSCA, NT5DC2, ELK3, SLC2A13, TXNIP, PTPN14, PPARG, GCHFR, LRRC8B, TAF9B, ADGRB2, HRCT1, NRP1, GINS4, MARCKS, CCDC97, AGL, LMO4, OLFM1, ZC2HC1A, DOCK6, MAP3K3, STARD8, TSHZ1, ASIC3, KIF5B, NPC2, SDC3, MUC16, C1QTNF6, SMC5, TAP1, GSTO2, GDA, APH1B, BCAS4, TRIM45, SLC4A7, SLC25A45, JPH3, TGFBI, CSRP2, CXXC5, DTX4, LRP10, ACSS2, SAMTOR, RAI14, MT1X, GSN, TAB1, MDK, UGDH, PXK, PARD3, SLC16A3, P2RX6, HEG1, PCOLCE2, TGIF1, RRP7A, TMEM230, BACE2, TMEM52B, NRIP1, FBLN7, OAF, SRCIN1, LRIG3, TTYH3, MAL2, NCAPH2, SYT7, LRRN2, IGFBP6, PKIB, ZNF875, STAC2, FUOM, UCP2, RPL26L1, SERINC2, YME1L1, GRK6, GATD1, TMEM158, CHKA, PARP9, RCAN3, ACSF2, SMOX, KCNN4, FCMR, TANC2, PIP5KL1, ALG10B, ZNF703, FLOT1, CTTNBP2NL, S100A16, SRRM2, TMTC2, SLC1A1, KIAA0930, CRABP2, SMAD6, ZNF148, SCCPDH, RAB8B, MAP3K8, NEO1, TIMM17B, NAPG, CSGALNACT1, PHLPP2, SGSM2, ARPC5, A2M, CNPPD1, MMP17, P4HA3, TMEM255B, OAS1, ALDH5A1, SETMAR, CLIP4, DSEL, E2F7, IFT81, KLHDC9, CYBRD1, SVBP, EHD2, SNX30, CREG1, SEH1L, NBDY, CSRP1, DARS2, ZBTB3, PTMS, ANGPTL4, SOX13, NUFIP2, GDF15, PPP1R3F, SESN3, TNFAIP3, DDX60, TMOD3, CREB5, ERCC6, PPARA, SMAD3, PRPH, DGCR2, NEXN, PRXL2B, GSTZ1, TGFB1I1, ZNF488, CREM, BAK1, UGT8, DAPK2, DHFR2, CIBAR1, HEY1, IFT140, ATF6, H4C8, DNAJB14, MTCL1, SSBP3, ARHGAP22, VEZF1, PTGES, FBLN1, ABCE1, MEX3C, BRAF, KRT80, IRF7, KLF9, SMIM19, COL1A1, PTK7, WDR62, CNOT3, COQ8A, SLC12A6, RABL2B, P3H2, DDX60L, CPE, NNMT, PLA2R1, BCL7A, PCSK6, ZNF621, FBN1, NHSL1, MNT, FBXO2, SLC16A13, ARHGAP29, TUSC3, NPL, UBA7, ICAM5, CCDC134, STRIP1, MOSPD2, GAREM2, CTSL, FZD10, CPLANE2, H2BC11, ASF1B, PLEKHA6, IL7R, NDUFB9, JUP, PPP6R2, TMEM80, PHACTR4, ZFP36L1, NDRG2, POPDC3, RAD54L, TRAF2, SACK1G, ARHGAP27, C5AR2, WDR4, DPYSL5, TRIM29, EXTL3, MYLK3, CTSH, DOCK2, SAXO6, ZDHHC14, HSBP1L1, TMEM201, NOXA1, PRDM1, WDR90, ZSCAN9, MAPK11, TRIM62, PLS1, CSPG4, CCDC159, IGSF8, CD24, IQSEC2, EML1, ACTG2, EFL1, MT2A, BCL3, CPA4, KIAA1958, EXO5, SHKBP1, PPP5C, SLC25A29, RHOV, PLAGL1, ARK2C, FER, NEMP2, GBA2, COMT, ANP32E, RAB18, PMM1, IFI44, ADRA2C, ATG4A, ID2, MTMR4, TBXA2R, CD55, RGS9, PRR7, RARRES1, RNF181, IL27RA, PDGFRL, UBE2L6, GRAMD1B, STK17A, HLX, SLC39A10, NOTCH3, IL1RAP, OAS3, PXMP4, SLC2A6, EFHD1, ANKZF1, COL7A1, PTGR1, RILP, AVPI1, ADA, PYM1, RINL, PLXNB2, NPIPB5, PHYKPL, H2AC6, CLU, ITGA2, HOMER2, FOXQ1, ARRDC3, PABIR3, NOTCH2, STING1, MT-ND6, ZNF250, S100A10, ABCD1, PRXL2C, ASAP3, UAP1L1, CSRNP2, MAGI3, PTHLH, NOTUM, UEVLD, OTULINL, FABP5, TMC6, ZG16B, ARHGAP12, MCRIP1, PEX39, DHX34, PIEZO2, SHROOM3, EOGT, TUBGCP6, PRKAG2, PAQR7, SLC25A27, DNER, ATP10D, PLEKHG2, TLN2, BEND6, NFIB, ASS1, SET, SPRYD4, ALPK1, LAMC3, CFAP263, TRIM2, MOSPD1, TMEM92, OTX1, MPC2, IL13RA1, PLS3, B3GALT6, ETV4, H2BC5, SPHK1, ZDHHC8, NIBAN1, NET1, CDKN1A, SCARA3, NUB1, S100A2, CCL2, ZNF532, JUNB, ALPP, IFIT1, PDGFRB, ARGLU1, CRMP1, BRD1, ALG12, TRABD2B, TRIM65, GREB1L, ZEB2, BMF, PITPNM3, PPM1L, ADAM12, ZNF445, SASH1, RASIP1, AKAP7, NCEH1, MT1F, ABHD3, LYPD6B, PHF7, ACADS, PSMB7, ABL1, RUNX1, TENT5A, MYBL1, CATSPER1, SEPSECS, SS18, ACSL1, NOG, PSMG1, LIMK2, ZNF234, SLC35E2B, PHYH, CYB5D2, ABHD4, PI4KA, B4GALNT1, DEGS1, TCF4, TRANK1, ACBD5, VPS9D1, MRPL13, OGFRL1, C21orf58, LIMA1, IL11, MSX2, SH3KBP1, FBXO46, PIM3, TTF2, MAP3K6, MYO1E, FHIT, KLHL29, URB1, RGS2, ZMYND8, GHDC, LDLRAD4, GPR161, DTX3L, PPP3CB, UQCC2, COL3A1, DUSP23, GAN, MEGF8, NEGR1, DPYSL3, MEX3A, ZNF529, FOXO6, PLXNA2, ZBTB20, DNM1, HAX1, ESRP2, LRIG1, SDSL, S100A14, SYNE1, NAA16, DEPDC7, EPB41, LOX, EPAS1, PABPC1L, VAMP8, CPVL, SRI, RAB40B, NAT1, DIPK2A, SLC22A4, PDGFA, LIMS2, MALL, RAB26, TAGLN, ZC3HAV1, ATP2B1, CTIF, PLEK2, JAZF1, ZDHHC18, SEPTIN6, C18orf54, ENOX1, ATP9A, SH2B1, PRPF31, PSMD14, PXN, PEG10, MIA2, GOLM1, CRYAB, SIDT2, AKNA, MZF1, EPHA2, N4BP2, SLC67A1, PIERCE2, MYLIP, BTG1, MAPK6, PKN3, MAP7D1, PRMT6, AUTS2, TIMP3, FUZ, SGPP1, LYPD3, AHDC1, CYSTM1, OBSL1, HDAC11, NEK7, PLSCR4, LAMA1, TFRC, ANAPC10, NUS1, SAT1, IGFN1, CIC, FAM20C, MPND, HMG20B, CA11, CERT1, PCNT, MAP1A, VWA5A, SNX7, PDE7B, TMEM87B, GABPB2, VSIG10, EPHX2, SEZ6L2, ANKRD27, NMI, CYFIP2, INSR, CCDC61, SH3YL1, MIB2, GNAL, EDIL3, PITX1, STRN4, SLC1A5, NFATC4, GRSF1, PSME2, CCN5, FEZ2, FBLN5, EEF1A2, CERK, EPS8, PIAS3, ANXA8L1, RAD21, FOXL2, HES6, SF3A2, ALDH1A2, SH3RF1, INPP5K, DHRS7, CKS1B, MED16, ABCA2, SERPINB1, PLAC8, TPD52L1, CLTB, SSTR1, PSMB9, SHQ1, ATOH8, C4BPB, VAV3, IFI6, OGFOD3, MRAS, PANX1, ZFP64, TRIM69, TAF1A, DKK3, AFAP1, HADHB, SLC25A16, POR, RTTN, FOXO4, MPP7, ZNF331, LRRC45, PDE10A, EEIG2, MLXIPL, PARP14, PAGE1, GIGYF1, GAB2, PLCB2, ZNF142, VEGFC, LMO1, FOLR1, ARHGAP21, NMB, IGF2BP1, RAB11FIP3, GDPD5, SLC2A3, ING5, SEMA3B, ATP2B4, ZNF611, NPIPB4, PLA2G4A, NRBP2, MYPN, NHSL3, BCL2L1, PELI2, ZNF45, PSMB8, RGMB, ATL3, TECR, KAZN, PFKFB2, POLI, ATXN7L2, HNMT, PLPPR3, AGFG2, ENPP1, CARHSP1, RFTN1, FN1, FZD1, NELFE, SLC30A1, CLASRP, MANBA, CROCC, COL4A4, CXCL16, RNASEH2C, ARFRP1, LRMDA, PPP2R1B, CIAO2A, NMT2, SYNM, TNPO1, HOXD9, CASP4, TSPAN9, OLR1, MAOA, GSTP1, APBB2, CA9, IRS1, INPP5B, REPS1, ESF1, CITED4, ARMCX2, ZNF333, SPTBN2, IFI27L2, CHST11, FIBCD1, ISG20, MGLL, GRAMD1A, DUSP4, ZNF397, LPCAT1, ARHGAP44, ZNF100, MROH6, IL15RA, NEK10, H2AC8, GTF2A2, PSMD11, SKIL, CLIC3, LENG8, SPAG16, COL15A1, MYC, ARHGAP33, DOT1L, OTUD1, GRAMD2B, TIMP4, CWF19L2, NOP53, FGFBP1, NMNAT1, RAB27B, RNF182, SORBS2, ZMIZ1, PRR5L, PRSS16, ANLN, BLVRA, ANKEF1, GAREM1, FZD7, XYLB, CACHD1, DUSP2, DOK4, PTPRJ, FBXO32, ZNF428, ZNF30, NR4A1, HPSE, ZNF283, NTN4, LAMB3, CREB3L2, HSF2BP, WWC3, NSMCE2, FERMT1, CAVIN3, BCAR3, IL32, LTBP3, SLC24A1, RHOBTB1, TMOD1, MSX1, MID2, RBPMS, SYNGR3, TWIST1, CPT1C, TGFB2, DENND2B, ECEL1, ALDH3A1, SLC35E4, DLX1, TGM1, BCORL1, PROSER3, XK, MBNL3, KCMF1, LSM11, CD36, SLC25A4, SLC8B1, NT5M, RAC3, ARID1A, PPIL2, AKR1C2, FERMT2, MDN1, NUMBL, PLCB4, STK11IP, ACTC1, MEAK7, FAM227A, STAM, PPP1R15B, IL4R, SMG9, SCNN1A, DFFB, ATF3, USP35, HNRNPUL1, OTUD3, JPH1, RTN4RL2, SPACA9, ADSS1, CLDN1, HOMER1, YPEL3, PRTFDC1, PARP12, MTLN, TSPAN15, BMP2, IFT27, MAN1A1, ATOSB, USP14, CD46, IRAK2, CHAC1, SNN, DPY19L3, CEP83, CEP131, LGALS3, NPHP4, MORF4L1, IDNK, GLUL, PSORS1C1, VEPH1, FOXP1, KLHL13, POLR3F, ZNF589, ZNF146, ATG16L2, LYST, C21orf91, SNED1, GEMIN2, RNF150, PAFAH1B3, ZNF239, WFS1, COBL, AP5B1, RAB31, NIT2, PICALM, MAPK4, EBAG9, HBEGF, PDE4A, ZCCHC2, SELENOW, EID2B, BEND3, TXNRD2, CGGBP1, INSL4, CHPF, TUBB6, SAMD9, MICB, SLFN5, ADPRHL1, TMEM94, BLM, ANXA10, MASTL, PLAT, NPIPB15, PLXNA3, BMP6, KRT7, KIFC2, FJX1, GSK3B, ATP6V1D, TAOK3, LAMA4, IKBKE, SSBP2, ADI1, KDM5B, CCDC24, MT1G, TTC28, RABL3, DYNC2H1, ATAD1, FBXO41, DNAH17, GLI3, ADAP2, TP53I3, PTK6, ZCCHC24, SRD5A3, CMSS1, VAPA, RPS5, ARHGEF10L, ZFAND2A, RPS27L, SCIN, EFCAB7, EMC7, CPEB2, FBXW9, ZC3H7B, GALNT2, PRPF40B, HSPG2, PLOD1, COBLL1, TNNT1, SZT2, TRABD, NMU, TLE2, FAAP100, BACH1, PAQR6, DDIT4, RERG, IPO13, TDRKH, PSMB4, SLC27A2, IDH1, ATP8B3, CCDC28B, PRSS36, AMOTL2, HECW2, CDPF1, SYMPK, AFAP1L1, SNAP25, P2RY6, STK36, PHF13, IQGAP2, AIF1L, POLR3G, TNS2, SWI5, CASP1, SULT1A2, TSACC, HSPB8, PLCL2, IFT57, EMC4, RHOBTB3, FAM241B, SLC12A8, IL18, TENM3, ECE1, CFAP68, ZXDB, TRMT1L, FGF2, SECTM1, THBS4, BRIP1, TRIM11, GAMT, CDA, TESC, THSD4, FLVCR1, EPB41L4A, FBL, EPGN, ELMO1, PPP1R3C, CTU1, CPED1, TRMT10C, PMEL, MRTFA, KANSL1L, TMEM64, MT1E, TMC5, EPS8L1, ZNF213, NPR3, ARHGEF25, EIF2AK2, RAB11FIP1, UGP2, GGA1, ISG15, KRT17, EHD1, TROAP, PTGS2, PTK2B, QPCTL, PHC1, ZBED4, MCL1, C17orf58, EP300, VEZT, ARRB1, CD83, WNK2, PCDH7, LUZP2, LRP3, NUCKS1, SERPINB6, BNIP2, CELSR2, RBM47, PPP1R9A, ROBO1, DUSP7, CNN3, CD276, LACTB, CEBPG, CACNA2D3, NVL, MGST3, PLXNB1, COL6A1, FURIN, DHTKD1, DUSP5, YES1, ZNF385A, MNMIP1, ZSCAN31, MYL12B, SLC16A6, KLF4, STK10, BTBD3, CD70, FBXO42, CCNY, RCC1, ANXA7, ANKRD13B, ADAMTS10, DMKN, ITPKB, ARHGAP35, KLF13, PARP10, RIT1, BDH1, ABL2, CASP9, CYP2R1, TMEM182, IGSF10, TUFT1, GPR137, DVL1, CCDC78, ME3, TRMT11, WNT7B

Column: mmc1.xlsx-PP_Top_200_DEG-COL3A1
Caption: crADSL vs WT gene lists. DEGs used in GO analyses (PP and MM comparisons) sorted by log(2) fold change, lists for 200 DEGs used in ClueGO analysis, and total gene lists for each comparison
Genes (190): NRBP2, OASL, MEGF8, ACTC1, CNN3, TGFBI, VSIR, PROS1, PRSS23, NKD2, CASP1, MYORG, TNFSF9, EMP1, NR2F1, LUZP2, MCTP2, MT1E, IFT57, CLIC3, ARHGAP33, COL15A1, PAPSS2, MEOX1, PLXNA2, RINL, PARP9, IGSF10, IQGAP2, CCDC61, MAPK15, STK17A, NPR3, MGLL, BLTP3A, IL32, GATA3, AP1S3, PLEKHA6, SLC7A2, GLIPR2, ADAM12, PSMB9, NDRG2, DKK1, MAPK8IP1, B4GALNT1, ARMCX2, FAM43A, CSRP2, CRMP1, MPP1, NTN4, ETV1, RNF150, RGCC, ADAMTSL4, RERG, KHDRBS3, GAS1, TGM1, TUSC3, SCIN, GDPD5, SEMA3D, EPHA2, COL4A4, GSTP1, APH1B, RBM47, BCAS4, HOMER2, PTK7, CFH, ALPP, SLC1A3, RNF182, TMPRSS3, FGFR3, P4HA3, DNM1, PAX6, GRAMD2B, MAOB, PLCB2, MEIS1, FLRT2, OLFM1, PKDCC, PLAU, ARHGAP44, PSCA, GDF15, PLEKHA5, CD36, TUB, H4C8, CRYAB, TWIST1, S100A3, GLUL, MYPN, ECM1, MDK, FOXP1, PELI2, BDH1, SPINK4, PLAAT3, OAS1, PDGFRL, MAN1A1, RFTN1, ONECUT2, APBB1, CRABP2, EPAS1, MCRIP1, EEPD1, SRCIN1, VEPH1, TRIM29, FBLN5, PLAT, ADGRD1, SMOX, OLR1, SLC24A1, KRT15, PLEKHF1, ZSCAN31, SMAD6, MUC16, INSL4, NEO1, PEG10, CPA4, DLX4, CGA, CREB5, KCTD12, PCSK1, FUZ, ICAM1, UBE2L6, NMB, ALPI, COL25A1, CARMIL2, CLU, MAGEA1, AKR1C2, SORBS2, STAC2, MAPT, IFIT1, EML1, LYPD3, TMEM52B, TLE2, BACE2, FGFBP1, TSHZ2, IFI6, GPNMB, HNMT, CITED4, ZNF488, S100P, TCF4, SYNGR3, NFATC4, SLC27A2, RASL11A, A2M, CSPG4, CABYR, SNED1, SCARA5, SMAGP, ETV4, PLAC8, PTGES, ANGPTL4, OAS3, SPINK6, SLC2A13, GDA, FBXO2, PPARG

Column: mmc1.xlsx-MM_Top_200_DEG-COL3A1
Caption: crADSL vs WT gene lists. DEGs used in GO analyses (PP and MM comparisons) sorted by log(2) fold change, lists for 200 DEGs used in ClueGO analysis, and total gene lists for each comparison
Genes (186): CARMIL2, S100P, PLAU, CASP1, DDX60, PDE7B, APBB1, APH1B, TMEM52B, TGFBI, TUSC3, PARP9, PKDCC, HOMER2, ZNF331, PSMB9, GRAMD2B, PLEKHH1, HNMT, SESN3, MBNL3, SPINK6, SCIN, MEOX1, COL15A1, PTGES, MAPT, PDGFRL, ZNF488, SLC1A3, ICAM1, PSORS1C1, GDA, CGA, COL4A4, COL25A1, TMPRSS3, PID1, TGFB2, TWIST1, EPAS1, IQGAP2, UBE2L6, SLC16A6, DMKN, IFI44, OLR1, SLC7A2, MEGF8, KHDRBS3, FBXO2, ANGPTL4, CROCC, CCDC61, FBXO32, MAN1A1, GDPD5, GLUL, NTN4, SMOX, GPC5, OAS3, VSIR, ARMCX2, SLC22A4, LENG8, MT1E, CRABP2, MCTP2, PEG10, MEIS1, RFTN1, GLIPR2, P4HA3, WNT7B, NFATC4, PRR5L, GDF15, IFIT1, LUZP2, PCSK1, PLAGL1, FGFBP1, CDC42EP3, NKD2, RNF150, SNED1, EEPD1, BACE2, PLAAT3, ISG15, FTCDNL1, NEO1, MYPN, FUZ, PLXNA2, NR2F1, CLIC3, ADGRD1, HSPG2, ECM1, ISG20, PLEKHA6, MUC16, NDRG2, AKR1C2, MGLL, IGSF10, AUTS2, FLRT2, SORBS2, CLU, DLX4, SMAD6, CFH, TRIM29, RERG, DNM1, CNN3, ALPP, CPA4, CD36, TNFSF9, PTK7, MYORG, RBM47, NIBAN1, PSCA, PAPSS2, PLAC8, S100A3, CSRP2, SLC27A2, STAC2, MDK, CRYAB, MPP1, VEPH1, OLFM1, EML1, LYPD3, TLE6, PPP1R3C, ATL1, ZSCAN31, PPARG, CACNB2, FOXP1, INSL4, TCF4, SLFN5, GSTP1, OAS1, GPNMB, CITED4, PRSS23, PLCB2, FBLN5, ACTC1, PLEKHA5, LDLRAD4, TMOD1, CRMP1, GAS1, DPYSL3, B4GALNT1, ADAM12, AP1S3, DKK1, TMC5, PROS1, IFI6, TUB, ETV1, BDH1, NEGR1, TNNT1, NPR3, ONECUT2, CSPG4, EMP1, ALPI, CHRNA9, MAPK15, NMB, SLC2A13

Column: mmc3.xlsx-fdr_bp_pp-Unnamed_5
Caption: BiNGO analysis of enriched DEGs
Genes (6): POPDC3, SELENOW, C4BPB, LACTB, DSEL, IER5

Column: mmc3.xlsx-fdr_bp_pp-Unnamed_6
Caption: BiNGO analysis of enriched DEGs
Genes (8): PIP5KL1, UBASH3B, HELZ2, JUNB, ZNF428, CLDN1, ELMO3, TAGLN

Column: mmc3.xlsx-fdr_bp_pp-Unnamed_9
Caption: BiNGO analysis of enriched DEGs
Genes (6): RAI14, ZNF420, GREB1L, MBNL2, ZBED4, LACTB

Column: mmc3.xlsx-fdr_bp_pp-Unnamed_10
Caption: BiNGO analysis of enriched DEGs
Genes (8): NEXN, DAPK2, CD276, CDR2, UBASH3B, EFHD1, FBLN7, MTERF1

Column: mmc3.xlsx-fdr_bp_pp-Unnamed_11
Caption: BiNGO analysis of enriched DEGs
Genes (5): SOX13, TRMT1L, PXK, AKT2, NEDD9

Column: mmc3.xlsx-fdr_bp_pp-Unnamed_12
Caption: BiNGO analysis of enriched DEGs
Genes (7): AFAP1, INSL4, FAM110C, CPA4, AKNA, B4GALNT4, NAPG

Column: mmc3.xlsx-fdr_bp_pp-Unnamed_13
Caption: BiNGO analysis of enriched DEGs
Genes (5): PXDC1, ALS2CL, C5AR2, PASK, PLEKHG4

Column: mmc3.xlsx-fdr_bp_pp-Unnamed_14
Caption: BiNGO analysis of enriched DEGs
Genes (6): PLEKHG2, MTERF1, CAMK2N2, PXN, MYPOP, CARMIL2

Column: mmc3.xlsx-fdr_bp_pp-Unnamed_16
Caption: BiNGO analysis of enriched DEGs
Genes (7): ANKEF1, RBPMS, PKNOX1, DTX3L, DGLUCY, ARHGAP18, AFAP1

Column: mmc3.xlsx-fdr_bp_pp-Unnamed_17
Caption: BiNGO analysis of enriched DEGs
Genes (7): FBLN1, COL25A1, GFPT2, MNX1, TMEM80, PARP12, MSX1

Column: mmc3.xlsx-fdr_bp_pp-Unnamed_18
Caption: BiNGO analysis of enriched DEGs
Genes (8): EML1, LANCL1, CD55, PARP10, HOXB9, ARHGAP17, NEK6, HES6

Column: mmc3.xlsx-fdr_bp_pp-Unnamed_19
Caption: BiNGO analysis of enriched DEGs
Genes (6): ZNF283, COBL, MICB, GPR161, SPATS2L, SRD5A3

Column: mmc3.xlsx-fdr_bp_pp-Unnamed_20
Caption: BiNGO analysis of enriched DEGs
Genes (7): RTN4RL2, KYAT1, IL32, STARD8, NEK7, PARD3, DTX4

Column: mmc3.xlsx-fdr_bp_pp-Unnamed_21; mmc3.xlsx-fdr_cc_pp-Unnamed_21
Caption: BiNGO analysis of enriched DEGs
Genes (6): SEZ6L2, HTR1D, HAUS5, HECW2, SPRYD4, FIBCD1

Column: mmc3.xlsx-fdr_bp_pp-Unnamed_22
Caption: BiNGO analysis of enriched DEGs
Genes (8): MAP1A, RABL2B, CPLX1, CACNA2D3, DUSP23, TECPR1, TMEM79, CAVIN1

Column: mmc3.xlsx-fdr_bp_pp-Unnamed_23
Caption: BiNGO analysis of enriched DEGs
Genes (8): YME1L1, MAP1A, FUZ, SETMAR, GCH1, FBLN5, IQANK1, NEMP2

Column: mmc3.xlsx-fdr_bp_pp-Unnamed_24; mmc3.xlsx-fdr_mf_pp-Unnamed_24
Caption: BiNGO analysis of enriched DEGs
Genes (5): HPS5, HSPG2, CD70, ZFP36L1, TST

Column: mmc3.xlsx-fdr_bp_pp-Unnamed_25
Caption: BiNGO analysis of enriched DEGs
Genes (7): ARHGAP12, IDNK, CAVIN3, EEF2, ALG10B, TMEM80, DNAJC6

Column: mmc3.xlsx-fdr_bp_pp-Unnamed_26
Caption: BiNGO analysis of enriched DEGs
Genes (6): ASF1B, ARHGAP21, TENM3, RPL37A, EML1, RFTN1

Column: mmc3.xlsx-fdr_bp_pp-Unnamed_28
Caption: BiNGO analysis of enriched DEGs
Genes (7): CATSPER1, DDIT4, ZFAND2B, PDZD4, FTCDNL1, FBXO30, ALG10B
